Source: Rummagene, which extracts columns of genes from supplementary tables. Genes are given as human symbols even where the study used another organism, and not in the table's order.

Genes (18): SLC25A1, SLC25A10, SLC25A14, SLC25A19, SLC25A22, SLC25A25, SLC25A26, SLC25A28, SLC25A29, SLC25A3, SLC25A31, SLC25A32, SLC25A39, SLC25A41, SLC25A42, SLC25A43, SLC25A45, SLC25A5
Column: nihms-1625742.nxml--Essential
Caption: member of the mitochondrial carrier family that has not previously been assigned a function (**Extended Data Table 1**)  Essential mitochondrial solute carrier family 25 genes determined by genome-wide CRISPR/Cas9 screens examining cellular viability.Table includes essential gene name, number of cell lines in which gene is essential, number of cell lines tested, corresponding citation of study utilizing genome-wide CRISPR/Cas9 screens to determine essential genes, annotation (Uniprot), and tissue expression profile (Human Protein Atlas 20). #SLC25A51 was not tested in Hart et al. Cell, 2015. Refs. 6, 7, 22, 23SLC25A1(1/1)SLC25A3(2/2)(2/5)SLC25A5SLC25A10SLC25A14SLC25A19SLC25A22SLC25A25SLC25A26(3/5)SLC25A28SLC25A29SLC25A31SLC25A32SLC25A39SLC25A41SLC25A42SLC25A43SLC25A45SLC25A51*

Paper: PMC7718333
